Paper: PMC11699165
Source: Rummagene, which extracts columns of genes from supplementary tables. Genes are given as human symbols even where the study used another organism, and not in the table's order.

Column: 262_2024_Article_3915.nxml-Table_2-Antibodies
Genes (6): CD81, LDHA, CD274, HSP90B1, TSG101, CD63
